Paper: PMC8060253
Gene lists read by software from the paper's tables and supplementary files (Rummagene). Names were converted to human gene symbols, whatever the organism studied; row order is not kept.

Column: 41598_2021_87974_MOESM1_ESM.docx-0-Gene_name
Caption: markers of inflammation and oxidative stress. We found higher mRNA levels of pro-inflammatory cytokines interleukin-**1**  Supplementary Figure
Genes (9): ADM, CCR5, CXCL2, GAPDH, GPX1, GSS, IL10, IL6, SOD1
